Paper: PMC11127972
Source: Rummagene, which extracts columns of genes from supplementary tables. Genes are given as human symbols even where the study used another organism, and not in the table's order.

Column: 41467_2024_48959_MOESM4_ESM.xlsx-Supp_Table_1_Y2H_GO_CC-Unnamed_1
Genes (15): MICAL3, THOC1, ALB, APOB, USO1, APOA2, NAP1L1, SH2B1, GOLGA5, AKAP9, OCRL, OPTN, UBE2G1, TRIB1, AOX1
